Paper: PMC3317077
Gene lists read by software from the paper's tables and supplementary files (Rummagene). Names were converted to human gene symbols, whatever the organism studied; row order is not kept.

Column: JTR2012-623852.pdf-0-Gene_symbol
Genes (6): TG CTLA4 FCRL3 PTPN22 TSHR CD40
